Paper: PMC8364696 (part 3 of 3)
Source: Rummagene, which extracts columns of genes from supplementary tables. Genes are given as human symbols even where the study used another organism, and not in the table's order.

Column: 12864_2021_7909_MOESM4_ESM.xlsx-Sheet1-Gene
Caption: cell type groups in the Human Blood Atlas are found in the supplement (Tables **S4**)  Additional file 4: Table S4. IEI Candidate Genes with Average in B Cells > 1 TPM Filter
Genes (1302): PPP2R5D ARHGAP1 EIF2S1 RIGI RIN3 COPS6 CFLAR PRKAG2 ANK3 FOCAD IFNLR1 MAST4 GNAI2 DENND3 CUX1 PER2 F8 CFL1 CDKN3 FES TBP PRKCH TBC1D1 PTPRE GPR132 ZNF230 LY96 FGR XXYLT1 TNFAIP8 PARK7 ZNF670 MAP4K4 EIF2AK4 PHACTR1 NIN MSC HNRNPK PKN1 PAK2 KLRK1 WEE1 HSPB1 ZNF140 STK17A PCNA SND1 APOBEC3D SIVA1 KHDRBS2 STOML2 PPM1G MED4 RAB31 GADD45B ELF1 TLN1 IRF5 ATP6V0A1 PDGFA CDK14 OGT SP2 RGCC TICAM2 NR3C1 CASP8AP2 RPS6KA3 FOXN3 PHACTR4 PRPF40A MGMT RRM1 DNAJB12 ARID5B EXOC4 TXNRD1 EIF2A GM2A RGS19 MAP3K20 ZNF263 ERCC5 SKP2 HS1BP3 BIK RPS6KB1 CALR HIPK3 EIF4G2 PNPLA8 PHB1 TOP1 SNX8 PPP4C TNFSF8 MOV10 ARHGEF7 ZNF655 CD82 SLC2A1 ARAF MX1 PRMT5 ZNF302 DPYD TRIM25 ZNF333 AKAP6 PDLIM5 FKBP8 FBXW11 FER DOCK10 ZNF860 STK38 YBX3 ADD3 AEN KIF2A BAD MAPK14 ST3GAL2 BTG3 GSTP1 ACTA2 LRRFIP1 UBB MED16 TAB1 RIPOR2 ARHGEF3 SHC1 PRKAR1B DMAP1 PPP1R12A CSNK2B TNFRSF1B FMR1 RHEB CDC34 MARCHF3 PGPEP1 GRB2 TP53BP1 CD247 ERBIN MAP4 PLAGL1 NSD1 HLA-F SPRY1 NEK9 CTBP1 TBL1XR1 MAPKAP1 NCK2 NFATC3 MAP2K4 XPC NUAK2 FAS OTUB1 RFX3 CDKN2A PAG1 TBXAS1 TIPE1 VAV1 USF1 TIAM2 SPECC1L HLA-A MAP2K3 CYRIB S100A11 GTF2H1 KCNN3 ENTPD1 TRIP6 PPP1R14A PPM1M GTF2I HOOK2 ZNF417 CTSB UBE2H PARP10 PPIA TRAF6 PCK2 NOD1 AEBP2 KTN1 ZFP36 PSEN1 CDC42SE2 DNAJA3 CDK9 EIF2AK2 DOK1 PCBP2 DDB1 FDXR ETV6 HDAC1 ACTR2 PDK1 HM13 EPS15 ZNF460 WASF2 SYNE2 NCOA1 PPP1R15A TXN CDC37 DNM1L RHOG NFYB CASP1 SGK1 TRIAP1 H2AC20 IL16 S100A4 EARS2 CRADD TLE4 SPIDR PSMB9 RRM2B ZNF200 AIM2 SNRNP27 HLA-DRB1 CDK12 CDK11B CDKN1A PTPN22 ITGB1 KLF11 ZNF599 AIFM2 CCN2 GRN KRAS EXOC6 MGLL FHIT PACSIN2 HLA-DQA1 RECQL5 ATF4 MAP3K3 SOCS5 UVRAG ARHGAP12 MYCBP2 NLRC5 PRKD2 PIAS4 GNAS MARK3 MAP2K1 NFYC TRIM28 ZNF786 TCF7 CR2 NBN AFF1 ISG20 BTG2 RASA3 IKBKE RARA OSBPL8 MYO9B LASP1 BAX DENND1A GZMB SMC1A ZNF19 S100A9 VPS8 INPP5D ZNF589 UBR1 MCM7 FKBP1A KLF6 NCOA2 GALNT2 TUBB AURKA RNLS RALBP1 HLX ALOX5AP LAP3 SNCA NUMB SP1 SGK3 BIN1 MAP3K4 ZNF721 CDC42EP3 FLNA FBXO11 FCGR2A CSNK1A1 HSP90B1 IFITM3 HDAC6 TKT DAAM1 ARHGEF2 TNK2 NPM1 HNRNPU PIM3 GRK5 RACGAP1 RAD17 NSMAF ACSL5 TSPAN3 BMI1 YWHAB ZNF169 KDM1A YWHAH TFEB ZNF529 TERF2 TLR9 NQO2 ANP32A VMP1 RPL10 DBNL OGG1 RPGRIP1L RPA2 BTN2A2 OAS3 RNF8 PIEZO1 ARFGAP1 TLR10 RASGRP3 VWA5A SPATS2L TXNIP PTPN18 TNFSF10 GNB5 SPI1 PPP2R5C RCHY1 SGMS1 RAD9A RANGAP1 CALM1 HLA-DOA ZNF331 NOTCH2 SCAF11 USP7 CSK NKIRAS1 RBM19 YWHAQ RPS27A IL1RAP RERE NDRG1 LRRK2 GNA13 ITGAL MRTFA FRYL TEAD2 MGAT1 CD69 NUP210 MPG POLD4 SEMA4D MAP2K2 ROCK1 CYTH4 VEGFB DPYSL2 SLC37A1 IL3RA AKAP8 BLVRA ADAM15 GMDS DTNBP1 TCF12 ANXA1 LTB JUN HK1 ELAVL1 PDE4D ECE1 NCBP1 LIMK1 CASP7 EIF2AK1 RPL39L ILK CCR2 TPD52 SYNE1 ASH2L SFSWAP TPCN1 SMC3 XAF1 PKM YY1 PPP6C PSMD1 CAT TFDP1 PSD4 HIVEP1 RHOF KDM2B BHLHE40 PLAUR ZNF181 BID ERCC6 LIMS1 IL6 PPP1CC PDE4B LRCH1 SRPK1 TYROBP CDK2 CCRL2 KDM2A IFITM1 PIK3CB KLF7 IQGAP1 ABLIM1 PLEKHO1 CAST TLR1 HPCAL1 PARP1 TSPAN14 NAA35 ARSG PPP1CB SUMO1 NDRG2 TGIF1 CCNG2 ZNF343 PKIA RCC2 SH2B1 DIAPH1 USP1 RASSF1 ABI1 AIFM1 PTPN2 AKT2 MARCHF1 RPS24 SCARB1 GBP1 XRCC6 BARD1 TNFRSF10B CALM2 ASCC3 HNRNPUL1 VAV2 MAPK13 SPTBN1 ZNF337 MAP3K7 RNF216 RHEBL1 PRKAB1 SSBP2 SIAH1 USP10 CUL1 SUB1 KLF2 MAP2K5 VCP RPL13 ABCB1 RBMS1 TNIP2 PPP5C SIGLEC10 RFTN1 PPP1CA DYM BCAP31 CHST15 PDIA3 KHDRBS1 PPM1A CAV1 DAPP1 RPS6KB2 MDM4 GSN HMGA1 HSPD1 VCL APC JMJD1C ARHGAP15 MLH1 TRAF2 ZFP1 AKT1 MAPK1 BCL2L1 NR1D1 GPCPD1 VOPP1 HCFC1 RAD50 RPS3 SOCS2 ATG7 ITGA4 RCN1 MBP RUNX1 PEBP1 ZNF184 EDEM2 MKRN1 NUP153 BCL11A MAP3K8 HCK RBX1 SP3 MBNL1 IFI16 ARHGDIB MAP1LC3A RTN4 CBLB NFKBIZ PIK3C2B IMMP2L RGS16 HLA-DQB1 SYK CCNY RAPGEF1 RASGEF1B SCMH1 HLA-DRB5 JUND ZEB2 CD14 MARK2 SNAP47 RAD1 ETV3 MYH9 LPP FAF1 UQCC1 PEA15 CXCR5 ALOX5 CSRP1 CD180 PPM1D IL15 DAPK3 IFI6 EFHC1 BTBD1 PIK3C3 HLA-DOB ZNF267 PAK1 KEAP1 SLA PLAC8 DTWD1 NMI TACC1 CDKN1B AHSA1 SLC6A6 NKX3-1 OSBPL3 GALNT10 TCF4 ITGAM BTN2A1 PIK3CG SQSTM1 EPSTI1 MSH2 STK10 PLSCR1 CHEK2 ALPL TSC22D3 RBM47 LIMK2 PELI1 ECSIT STAM FRS2 RAP1A ELMO1 DCP1B ZNF124 IL4R TNS3 EEF1A1 NEDD9 BCL2 HIF1A BTG1 JADE2 G3BP1 HSP90AB1 EI24 EHD1 NCOA3 RAN IL15RA ITPR1 ST3GAL1 WNK1 MED14 SERTAD1 STK24 JAK2 RB1 UBE2I DDB2 BIRC2 PRKAR2A ZNF148 DUSP1 FCHSD2 BNIP3L CD68 MKNK2 POU2F1 VASP DERA PDK2 SESN1 USP9X KAT8 REV3L VGLL4 ZNF425 APEX1 CD2 RREB1 BAK1 PTP4A2 LIPA GNB2 SEPTIN9 BST2 CCDC88C EML2 PGK1 MAPKAPK5 IFI35 CCDC91 NINJ1 FLI1 ZNF254 CHD9 STAG1 MOB1A BCOR CD5 RASSF2 CYTH1 UIMC1 PPP3CA CYLD ARHGAP24 CD58 TAGLN EMC2 ELP1 EIF4E JAM3 GAB1 CEMIP2 DUSP3 PPP2R1A ATP13A1 SH3BP5 FDPS STRADB EIF3H TUBA1C PTP4A1 PTPN11 CAPN2 PSEN2 PARP9 TRIM21 NFIC PIK3R4 NQO1 ADRB2 ABCB9 VPS33B AMPD3 CCL5 ATF2 IER5 TLK1 THAP12 POU2F2 PRKAA1 TIMP1 MAT2A GSAP ELK1 PRP4K FBXW7 TRADD OSBPL10 CAMK2D ITGAX EVL RBL1 BMAL1 USF2 EZR PTPA ZNF354A MAD1L1 HMGB2 APAF1 DDX60L UBA52 NME1 PCBP4 HLA-B NCK1 NFYA TRAF4 PIK3AP1 ELP3 MPZL1 ZNF155 BORA BCL2L11 PRKAR1A PTMA PML BTN3A2 BCAS3 SH2B2 GRAP2 CMTM7 MAPK3 ARHGAP25 SNRK S100A10 ARID1B MPRIP CTNNA1 NFATC1 CRKL CLC OPTN MRE11 TP53RK VHL BCAR3 GSTK1 RPS27L MRPL27 SLC25A37 BANP HERC1 ARB2A CDKN2C COPS5 TTC1 ERAP1 DAP3 FAM111A GADD45A DVL2 CDC42 YWHAZ CASP2 AMBRA1 PTPN1 TRAPPC9 PTPN12 HMOX1 KDM5A SMCO4 MEF2C METTL8 CCNH KDM4C CD74 CDK4 DUSP11 XPO1 TNFSF13B UBE2F ERGIC1 GLIPR2 XRCC5 FUS HLA-DPA1 PPP2R2A VRK2 ZNF79 PECAM1 MDM2 STAM2 RNF213 CTCF RAD51B ACTA1 BST1 JUNB ELL PPM1B CD83 PTTG1IP SELPLG LYN TBC1D5 SIL1 TP53I3 NCOA7 MACF1 PPFIBP2 ALCAM CDK5 ZC3HAV1 IRF2 TLR7 ID3 ADCY7 CDC20 UBE2N FCER2 BNIP3 AUTS2 NABP1 ZNF680 TNFRSF10A HDAC2 FLNB FBXO5 TSC2 FKBP5 USP4 PA2G4 TBCA NOLC1 HMGN1 TBC1D14 PLXNC1 PIM1 TRIB3 PLEKHA2 MTSS1 BIRC3 SEC14L1 RNF144B CTNNB1 VPS53 HLA-DPB1 TOLLIP ZNF418 NF2 RHOA ATL1 FNBP1 MKNK1 RBBP8 DAXX IFIT1 ZNF235 PTPN7 TP53INP1 MAX PFKFB3 MGRN1 IRF1 FCER1A PIP4K2A RPS6KA1 B3GAT3 UBE2L3 SRGN ETV7 SP140L MYBL2 GNG2 MYC CTSD PIK3CA ANXA4 CCNB1 CD47 PRKCB TNRC6B SMAD2 TCEAL1 ERCC1 KAT5 PRDM1 PTK2 KPNA2 HSP90AA1 ZNF567 UBC EPB41L2 RHBDD2 LCP2 SMAD3 TAX1BP1 CASP9 PIK3R5 NEK6 GLS THADA EP300 RRAS2 CRK ICAM4 HLA-DMA LYL1 FOXP1 ANKRD11 CTNND1 DDIT4 ZNF33B SOD2 MAP3K1 ZNF585A PNKP ZMYND8 ZNF764 LAPTM5 SMG1 SEMA4B ARHGEF6 ARHGAP5 MCPH1 NHERF1 CCL4 PTTG1 MED28 ZNF613 EPOR FYN MAP2K6 PIAS1 FCGRT IFIT3 BTN3A1 PIN1 PWP2 QTMAN SERPINB1 APBB1 GRK6 CHD2 KYNU FRMD4B VAV3 BCL2A1 APOBEC3F IL13RA1 ZNF268 PKIG DYRK2 PREX1 RDX GSE1 RUNX3 NME7 FEN1 AFF3 IL23A BACH1 SNTA1 LIMD1 ADAM19 CCDC6 SKAP1 BLK EP400 WARS1 MAP4K1 TRAF5 FGGY BECN1 RASSF5 SIRT2 FAM78A LMNA PFN1 AHI1 CDK16 ID2 PIAS3 RPA1 HLA-DRB4 VIM GORASP1 VRK1 PKN2 STK11 CAPN1 LITAF CCNG1 PTK2B PRKRA CD86 TBC1D31 EIF4EBP1 ANXA2 WASF1 APP SMARCA4 CDK5RAP2 RAF1 PDPK1 CASP6 DSE DHX58 CDC14A ST6GAL1 CPQ ZNF879 ZNF107 MAPKAPK3 RAP1B ARIH2 MAP4K2 HNRNPM CREM PPP3CC SIRT6 S100A6 MVP MAP3K2 FBP1 OASL ADAR TLE1 SUGT1 NRAS RIPK2 FCRL5 CSGALNACT1 CSNK1E STAT6 DNM2 PYCARD ZNF510 DDX50 HSF1 CD48 MCM3 CD22 MCL1 ZNF227 AHNAK EIF4B CREBBP TDP1 SERTAD2 SAMSN1 FANCG PXN MS4A1 ZBTB20 ANKRD44 POLA2 ZNF596 TENT4A DUSP22 MRPS27 PAX5 DBI DIABLO GATAD2A CD44 ZNF23 E2F4 TAOK3 RAD18 HDAC9 CAMK2G CCAR2 ARRB2 ZNF550 RXYLT1 CEP85L CDK7 PPP1R2 GPX1 RACK1 ZBTB16 WASL LGALS3 IQSEC1 DNAJC5 CASP3 HTRA2 GABPA ZNF226 MAP4K5 FOXJ3 RAB3GAP2 CREB1 KLHL6 ST7 RB1CC1 KPNB1 DUSP6 PLSCR3 MED15 ZNF689 SMYD3 RPS19 ATG4C CD36 HBP1 METTL9 PDE7A CCR1 LATS1 ZNF669 CDKAL1 CCDC12 TMX3 STAT5A CELF1 ADD2 BTRC INTS7 PMAIP1 HNRNPR CCND2 TAF1B ENOX2 RBPJ DNMT1 MZF1 SPIB ZNF41 SCAPER ZFP36L1 MEN1 DTNB RABGGTA ZNF84 DRC8 CDC25B EBI3 PARP14 CMTR1 UTRN HMGB1 CCND3 FTO MACROD2 GLRX CCM2 DIS3L2 SIPA1L1 APH1A YWHAE MR1 CKS1B H2AC17 HDAC3 VAC14 GRK2 RUVBL1 FNTA DPM1 CAB39 RPS6KA5 ZNF222 ELF4 RPS6 SH3TC1 BAG1 CLEC16A ZNF419 PRDX1 AKAP13 PTPRA CASP4 PANK2 GPATCH2 HLA-E ACP1 CANX CCL3 HLA-DMB CSNK1D ITPR2 ETS1 PPP2R5A GNAI3 AURKB TERF1 OAS2 RHBDF2 ATR XPA ATF1 GAPDH UTP14A NR1H2 CDC50A RAC1 KHSRP KAT6A IRAK2 CSNK2A1 CCR7 BRD8 MARCKS BCL6 HLA-DRA PIM2 NUCLEOLIN TNIP1 USP34 MTHFR GOLPH3 EIF2AK3 PRKCE OSBPL9 CTSH PGS1 STK40 DIPK2B ICAM1 PPP1R9B CCNK RICTOR MAP3K11 AP3S2 RIPK3 SQOR ARID1A CSNK2A2 FCER1G SOCS1 PTAFR ERC1 PTPN6 DTX3L PPP2CA TUBGCP5 FOXO1 RSF1 BACE1 ITGB7 PPP2CB ING1 MAF1 PARD6A GNA12

Column: 12864_2021_7909_MOESM8_ESM.xlsx-Sheet1-Gene
Caption: Human Blood Atlas are found in the supplement (Tables S4, S5, S6, S7 and **S8**)  Additional file 8: Table S8. IEI Candidate Genes with Average in T Cells > 1 TPM Filter
Genes (1400): SKP2 DMAP1 ANKRD44 PIM3 TXNRD1 MAPK8 DNM1L RARA GNA13 BCL2L11 PLCG1 IFI6 DHRS3 TSPAN3 ADAM15 HLA-A TRIAP1 VPS53 TRAF2 EXOC6 PLCB2 DIABLO HLA-F ETV6 ZBTB16 DDIT4 UBE2N VRK1 GRK6 PLEKHO1 EML2 MYCBP2 PPP4C FLNB GNAQ MBNL1 PON2 PPP2R2A DUSP3 KDM1A EARS2 KAT2B ELMO1 ZNF365 JAM3 HK1 ARHGAP25 ATP13A1 ADCY7 ATF1 PPP2R1A MAPK14 CASP7 ATP6V0A1 ING1 B3GAT3 TNFSF13B PPP3CC IGF2R UIMC1 INPP4A ARSG MS4A1 TGIF1 PGS1 S100A11 FAM13A CDK11B ADRB2 HLA-DQA1 NEDD9 IL15 TXK NME7 PPM1G PTTG1IP NSMAF RPL10 KPNA2 ZNF79 RHEBL1 TNRC6B MGMT RAD51B CCR2 MARK3 NABP1 ABI1 ARID1A PRDM1 SP3 HLA-DQB1 MX1 FBXO5 TUBGCP5 MED4 NR2F6 MED15 PRKRA TTC1 PARP9 SH2D2A NFATC3 UBA52 ELAVL1 MAT2A SEC14L1 ANO6 CAT RPS19 KLHL6 CD74 CCR1 SFSWAP NOS3 CD5 HDAC2 CD58 ACTA2 RAD17 TXNIP NINJ1 CALM1 JAK2 PPIA DTNBP1 TP53BP1 ELP1 CEMIP2 DVL2 GOLPH3 ZNF268 POLD4 DAP3 DUSP5 BTG1 RACGAP1 CYTH1 YY1 CCDC88C GRK5 PRKAA1 RGCC ERCC5 BIN1 FCGRT KPNB1 PIM1 CHD2 RSAD2 ZNF107 CDKAL1 TBC1D4 TGFBR3 PEBP1 CDKN2A CCR4 RNLS ECSIT EIF2S1 ZFP36L1 MAX DIS3L2 ACSL5 PIAS4 GPR146 PIK3CA CD48 S100A9 LCP2 HOOK2 ARAF NFIC ZNF764 GSN NR2C2 PPP2R5D ADAR SIRT1 SOCS2 STK24 PRKAR1A CDK7 CDC25B IRF1 NCOA2 TIMP1 FAM171A1 TYROBP BLK CD69 LTK CD82 ANKS1B SNRNP27 DUSP10 FLI1 ZNF589 RANGAP1 PIK3R5 STK10 PLSCR1 MKNK1 CALR RNF213 PLAUR GRK2 AIFM2 SUMO1 KDM5A ZNF567 KAT5 PPP1CC ILK ZNF670 PACSIN2 H2AX MKNK2 KTN1 RNF11 BCR ZNF25 ROCK1 NFIA CDKN2C BTRC WASL MRPL27 UTRN LIMK2 STK40 CAMK2D PSTPIP2 ITGAX ERGIC1 ETV3 TNFSF10 CDC42SE2 ZNF19 BANP EPS15 HDAC1 DBNL PRKN QTMAN PLK3 SRPK1 CKS1B PELI1 RIN3 PAK2 TBC1D14 OGT CSGALNACT1 BCL2A1 GLIPR2 KLF2 MAPK1 BTG3 PTPN2 MYC RTN4 MCPH1 FRYL ERN1 CD44 MYH9 CD247 RIPK3 ITGAM OSBPL9 SIVA1 GBP1 PTMA MYO9B PPM1D PTP4A2 RUNX3 ARHGEF2 RCHY1 CSNK1A1 BIRC3 FRS2 DAAM1 NEK9 CDK2 AXIN1 CCNY PTPN6 FAF1 MAP4K1 RB1 CTBP1 CDK4 IQGAP2 PAK1 NF1 CEP128 DUSP11 ST3GAL1 RGS19 CCRL2 ZNF343 SLC25A37 NBN PRKD2 CHEK1 DERA RASA3 PIK3C3 TMEM204 STRADB MAD1L1 TNFSF8 FER TNFRSF25 PDE7A NFYB HDAC4 YWHAE BCOR ARHGAP15 TBX21 ITGB7 BACE1 IRAK2 PWP2 TAF1B AGFG2 AKT1 MAPKAPK3 CHD9 CCDC12 FCER1G DNMT1 CASP3 APOBEC3D PTK2B RPS6KB1 NFYC DDB1 TLK1 ZNF655 PPM1A ITGB1 PEA15 LITAF PMAIP1 FASLG EPB41L2 TPD52 MTSS1 FBP1 RAP1B CYRIB AMBRA1 TNIP3 CMKLR1 ZNF184 S100B KLF6 ACTN1 DTWD1 ID2 ARHGAP12 TNIP2 CDK5RAP2 HCFC1 AURKA MICAL2 SRGN CTNNB1 SOCS1 EPSTI1 CCL5 ETV7 RIPK2 HSF1 XPC CDKN3 RAP1A RAP1GAP2 PHB1 UBE2I CCNG2 WEE1 THADA TNFAIP8 GSK3B PPM1B ARRB2 CDK5 AHSA1 ARHGEF7 ASH2L ZNF613 RPL13 BHLHE40 PRKCQ RASA1 PFKFB3 N4BP1 CD47 IL23A AKT2 TCF7 SKAP1 PARP1 CCDC57 JUND LRRFIP1 SCAF11 TRAF5 WNT1 FCER1A TBC1D31 MGRN1 IRF2 BTBD1 NEK6 MKRN1 HS1BP3 AHNAK IFI16 CALM2 TP53INP1 GZMB VCL NCK1 NRAS ZNF41 KLRK1 TCF12 CMTM7 MAPK9 GMDS SMYD3 HIVEP2 SOS1 PPP2R2B HERC1 PHLDB2 MVP GSTK1 FRMD4B NDRG1 SUGT1 RDX ZNF510 FMR1 TSC1 DIAPH1 DTNB STAM TAB2 PTPN11 IFIT3 PCNA DDX60L SESN2 CEP85L CSNK2A1 CREBBP ASCC3 AKAP13 TENT4A EPHA1 ERC1 CD244 CFLAR PDIA3 RASSF5 HPCAL1 GNAI2 IFIT1 FBXW7 MAST4 AMPD3 H2BC3 RB1CC1 ZNF181 PDE4B ST7 TBL1XR1 PRKCB EPHA4 BAG3 SGK3 TRIM28 TRIM21 KAT8 RBL1 ECE1 HNRNPR STAT5A IKBKE RPA1 ZNF148 DTX3L SIAH1 MAF1 PIP4K2A KIF2A ATG7 PPP3CA TLR1 TRAF1 HNRNPK CTSH SERTAD2 MAP3K11 TXN FCHSD2 RBMS1 PDLIM5 GALNT2 RAC1 PIAS3 CDC7 FGR NR1D1 BAG1 RECQL5 KHSRP HNRNPUL1 PKIA TLN1 RNF8 PSEN2 DBI TSC2 SPAG9 NFKBIZ AP3S2 APH1A TPRG1 AHI1 PSD4 GNG2 S100A10 CCM2 USP34 SDC4 RXYLT1 WRN MOV10 PPP1R15A ETS1 USP10 PDK1 AFF1 RASSF4 BCL6 VRK2 PSEN1 ZNF84 TPCN1 BTN2A2 OPTN ABLIM1 POU2F1 RHOA ITGA4 CAB39 SIRT2 ZNF425 INPP5D JUNB SUB1 NCK2 LYN SH2B1 MTOR AURKB UTP14A EIF3H CDC34 CD68 TERF1 MAP4 POU2F2 PARP10 CDC20 BARD1 CCL4 PTPRA RUNX1 PHACTR4 AIM2 ZNF235 ZNF786 ZNF879 HIVEP1 OASL TFDP1 HLA-E PCBP2 PDE4D FEN1 EMC2 CCND2 PCBP4 DUSP7 CD2 CDKN1B FYB1 HBP1 TSHR COP1 LY96 PTTG1 PRP4K NCOA3 PNPLA8 VOPP1 CD226 MR1 GIT1 IL1RAP GTF2I IMMP2L PTPN18 ZNF12 PTPRJ ARHGDIB UQCC1 ZNF254 RSF1 SQOR ACVR1 USF1 PAG1 SHC1 DDX50 PPP1CA STAM2 TYMS BNIP3L CCND3 CCNG1 ERAP1 SP140L RUNX2 TGFA EP400 CDK6 MPRIP OXSR1 TAX1BP1 NEK7 HM13 MAPK13 ST3GAL2 MLLT3 TDP1 ARIH2 RRAS2 USP7 VIM CHUK HDAC6 DPYD CCR3 RORA CAMK4 PER2 PERP CCDC91 LDLR CELF1 RHOG VPS8 ARFGAP1 INTS7 ATF2 PPFIBP2 FTO ARHGEF3 TNFRSF10B ADD3 OSM GM2A TIPE1 PPP1R2 LATS1 HNRNPM KAT6B GPR141 CTCF SMAD2 ARRB1 BCL2L1 BRAF NR3C1 TAF1 AEN ZMYND8 STAT6 TRIB3 RCC2 SMCO4 ZFP36 CREM ITPR2 RPS6KA1 HLA-DPA1 CTSL CSRP1 PSMD1 OAS3 SAMSN1 PLAC8 GPCPD1 VCP CDC14A CDK9 USP9X MCL1 ATR VEGFB ZNF226 IL4R PTPN12 MED14 PLEKHG3 GADD45B VASP SLCO3A1 BAD GAPDH HSPB1 DPM1 SERPINB1 EZH2 SNRK ZNF689 E2F4 RPS27A GNB5 PML NUP210 ZNF169 PYCARD PRDX1 IGFBP3 VWA5A CYLD ZNF417 TSC22D3 E2F3 ST6GAL1 BAK1 METTL8 GSAP NLRC5 XRCC5 GATAD2A GADD45A ESYT2 CXCR5 RBBP8 CREB1 RPS3 CUX1 EZR KRAS ITGAL PIK3CB SLC2A1 BMAL1 LEF1 PKN1 ZNF267 BTN3A2 RPS6KB2 CBLB MAP4K5 ZNF398 MAP3K2 SNAP47 YES1 FUS RERE FYN HTRA2 PTP4A1 UBE2H MAP2K6 HMGN1 CCAR2 HCK PGK1 TKT SQSTM1 RPS6KA3 DYRK1A ERCC1 NFATC1 USP1 VHL ZNF302 UBE2F EDEM2 SLC6A6 TRIM56 SP2 ZNF23 XAF1 TNFRSF1B ZFP30 EIF2AK2 CDC42EP3 NME1 BLVRA IQGAP1 PDPK1 GALNT10 PRMT5 MCM7 RALBP1 FAM111A ZNF140 AIFM1 NCOA7 GPR132 RBX1 EIF2AK1 CSNK1D MAPKAPK2 PKN2 MAP2K3 TRIM69 BRD8 CASP9 PALLD RHEB STK17A ATF4 GORASP1 RASSF2 SH3TC1 STOML2 SPIDR SEPTIN9 SCAPER SND1 ENTPD1 NUCLEOLIN FOXJ3 XXYLT1 MAP3K5 TBP SP1 GPX1 BTN2A1 CASP1 PREX1 WNK1 GRAMD1A PTPRM IFITM3 MAP4K2 SOD2 LIPA ZEB2 ACTR2 TNF YWHAZ PTPN22 KLRD1 CAMK2G SELPLG ARB2A SIRT6 UBE2L3 H2AC20 GRAP2 MED16 RAB3GAP2 RALGDS TNIK BST2 VPS33B RHOF NUP153 FHIT ANKRD11 RUVBL1 ITGA6 RAF1 MAP3K7 GTF2H1 MSH2 PECAM1 SPTBN1 ARID1B ZNF155 MSC PPP5C PIN1 MRE11 PLD2 PXN KLRC1 SSBP3 EHD1 FOXK1 SCMH1 HSP90AB1 KHDRBS1 EIF2AK4 NQO1 RABGGTA YWHAH AKAP8 ARHGAP26 HLA-DRA PTPRE TNIP1 CHEK2 PTPN1 KDM2A CD14 EPOR LAP3 TSPAN14 RHBDF2 MTHFR NHERF1 GLS PDK2 RARG CSK EXOC4 GAS7 DIPK2B SMG1 ZNF331 KEAP1 TOP1 POLA2 EIF4EBP1 CASP8AP2 FOXN3 MAPKAP1 ALCAM GNAI3 APOBEC3F NAA35 MOB1A TMX3 GABPA NFATC2 RPS6KA5 RPL39L RAP2A SNX8 BACH1 MAPKAPK5 BNIP3 DNAJB12 DPP4 TBC1D5 BIK RAN PA2G4 SGK1 TIAM1 TBC1D1 MRTFA TCEAL1 CAST PPP2R5C ANXA1 CHN2 RYK HABP4 PPP1CB PIK3R4 VAV3 IL15RA MAPK3 S100A6 FDPS CDK16 PPP6C CLEC16A TRADD CDC14B ZNF550 CD36 PRKAG2 FHL2 CDK12 ANXA2 RIPOR2 PPM1M MAF ZNF33B SPRY1 MPZL1 HSP90B1 ZNF333 ANK3 NR1H2 F8 SMAD3 PKIG PPP1R12A ACP1 LTB SGMS1 ANP32A PRKAR1B PIEZO1 ARHGAP1 SEMA4D FNBP1 RASSF1 TAOK3 CLC MAP3K8 ARID5B TBCA EI24 SELP GRN VGLL4 CRK RICTOR NIN HMGA1 MBP CCNE2 SUSD1 PDGFB ZNF124 PPP2CB MAVS ELP3 DUSP16 H2AC17 CTSB GLRX ZBTB20 PIK3AP1 CASP4 ZNF263 PARP14 OSBPL8 SH3BP5 SPATS2L RACK1 EEF1A1 TAB1 S100A4 MDM4 LMNA STK38 MGAT1 BORA WASF2 ICAM4 EIF2A MAP4K4 BCAS3 ARHGAP10 SMC3 EIF4G2 ID3 HSPA1A CTNNA1 XPO1 TRAPPC9 FOCAD CTSG STAT4 NOD1 FOXP1 PFN1 RBPJ TNFRSF10A TUBB DTNA THAP12 PNKP HLA-DRB4 DYRK2 LGALS3 ETS2 JMJD1C TLE4 ZC3HAV1 KDM4C IFI35 BIRC5 OTUB1 ARHGAP5 NKIRAS1 MAP3K1 RBM19 UVRAG TUBA1C SESN1 PARK7 CASP2 CDYL FKBP8 OSBPL3 NDRG2 SMARCA4 CD4 ISG20 CANX CDC37 PDGFA CCL3 DCP1B NCBP1 PRKCH CCDC6 HLA-DRB1 CPQ SSBP2 CSNK2B HLA-DRB5 PTPA EVL FOXO1 RPS24 TRAF4 PTPN7 JADE2 MAP2K4 PIAS1 CISH DAXX DOCK10 DDB2 ATL1 SMURF2 SOCS3 INPP4B SMAD4 BCL2 GATA3 BIRC2 OAS2 PSMB9 TP53RK NQO2 CDC50A NPM1 GNA15 ELF1 ALOX5AP FBXO11 DAPK3 ATG4C ZNF669 HLA-B MACF1 FNTA GNAS ABCB1 RAD9A ARHGEF6 TNFRSF10D DUSP1 GRB2 CAPN1 VAC14 PKM FKBP5 TACC1 FANCG CRKL PLSCR3 SLA SYNE2 YWHAB UBB CSNK2A2 UBR1 TERF2 RIGI GPATCH2 KLF11 RAPGEF1 FGGY ELL MAP3K3 SIL1 GNB2 EIF4B EIF4E HMGB2 ERBIN PRKAB1 AEBP2 ERCC6 MEN1 CYTH4 CFL1 CCR7 RRM1 PIK3CG BST1 APBB1 ERBB2 ELK1 SPECC1L CSNK1E HIPK3 CTSD RASGEF1B CCNH IFITM1 S100A2 ELF4 LASP1 CMTR1 ABCC4 CD83 APC UPP1 MAP2K2 MAP2K5 NCOA1 CAPN2 HIF1A RAD50 FLNA ADAM19 RPA2 ICAM1 RAD1 TRAF6 IPCEF1 RRM2B ABCA7 RFX3 HSPD1 ZFP1 YWHAQ CCR5 LPP IQSEC1 BID BTN3A1 IL16 DUSP22 ZNF222 APAF1 DAPK2 SORBS3 USF2 SLC37A1 PLEKHA2 DNAJA3 KDM2B APOL6 CCNK PLXNC1 CDC42 STAG1 EP300 FOSL2 ENOX2 COPS5 ZNF529 CD28 TRIM25 SOCS4 LIMS1 KLF7 MRPS27 KMT5A GSTP1 F5 DUSP6 FDXR ACTA1 RPS6 PPP2CA PRKCI TOLLIP NSD1 AAK1 XRCC6 BTG2 WARS1 FOXO3 F2R RPS27L DNM2 ZNF596 TBXAS1 PARD6A RGS16 RREB1 HDAC9 PCK2 CRADD RPGRIP1L DHX58 G3BP1 CCNB1 COPS6 VMP1 OGG1 RHBDD2 NOLC1 MPG SMC1A RAD18 MAP1LC3A MCM3 SLX4IP PANK2 BMI1 HLA-DPB1 ZNF227 HSP90AA1 KAT6A ZNF721 ITGA5 SYNE1 APEX1 NUMB BCAP31 SIPA1L1 ZNF585A ANXA4 MAP2K1 NF2 MED28 FBXW11 PRR5 MLH1 MAP3K4 TP53BP2 PRKAR2A UBC NFYA PPP2R5A DNAJC5 MATK MARK2 DAPP1 ZNF337 IFNG FAM78A PLAGL1 VAV1 FGFR1 LAPTM5 PHACTR2 ZNF778 HDAC3 ZNF599 ZNF419 CUL1 RCN1 FAS PIM2 SERTAD1 ZNF354A USP4 CHN1 PGPEP1 DPYSL2 HNRNPU TFEB NUAK2 XPA METTL9 DYM SMG6 ZNF230 MZF1 ZMAT3 NMI FKBP1A BAX RNF216 FNDC3B MDM2 RFTN1 HMGB1 MAPK7 ZNF200 IRF5 NIBAN1 CASP6 ITPR1 BECN1 PRPF40A DOK1 ZNF680
